Source: Rummagene, which extracts columns of genes from supplementary tables. Genes are given as human symbols even where the study used another organism, and not in the table's order.

Genes (1605): LMO7 PSG7 CIP2A NRM EFEMP1 POMT1 CLIC1 CDC45 RCAN1 TBC1D13 NMRAL1 ANO6 ATL3 DAB2 CENPU PPARG TESK1 BAG2 CALHM2 CDC42EP5 RTN2 USP31 PRIM2 TTK CENPW STIMATE CEP290 MCM10 FAM180A STARD4 TENT4A MEA1 UCK2 ABCC3 XRCC2 PKD2 LTBP4 RPS21 ERH KLF16 DDAH2 RPL27 NBPF3 CCND1 ADAMTSL1 KIAA1549L LPCAT4 SMAD3 FBXO4 CPNE2 PDGFRL TRPV4 CARM1 CERK RAB8A RPGRIP1L SKA3 PIF1 MEGF6 TRMT61A NME2 RPL9 CCDC170 ZWINT TMBIM4 ADD1 BTD LRCH2 SBSN FGF5 TMTC1 F2RL1 MAPK8IP1 TRIM6 ARHGAP18 SYNC SGPP1 LAMTOR1 GINS2 DDX11 ACSL4 RAD51AP1 NT5C3A FLNC RPL34 XRCC3 YWHAB BIRC5 WDR54 RBBP8 BRI3 ANKRD29 CLCF1 PHF5A HMSD KCNN2 CDC7 MAP9 INPP5A OMA1 ZHX3 EEF1D RAI14 NEGR1 MANSC1 RILPL2 TOMM22 FASN MYADM EXOSC9 THAP4 ZDHHC12 TULP3 ADK GCLM ZBTB7A SHC3 E2F8 SCRN1 DSN1 CYP2U1 NAB2 GPR85 SCFD2 YDJC NUTF2 AMIGO2 TUBA1C OIP5 NCAPG2 HAUS1 PARN HOMER3 NUMB CDKN3 MAP3K20 FZD2 RMI2 FBXL3 TRAF3IP2 SLC9B2 RPL15 PTGIS GNPNAT1 PUSL1 ZNF219 MED30 WRAP73 KNL1 CENPK ADGRG6 LOXL1 FGF2 ANPEP PPL RPL36A-HNRNPH2 S100A10 HSPB2 PIAS3 KIF15 HJURP NIT2 SPOCK1 CHMP7 NR2C2AP ACTN1 CLIC4 KIF11 CCNF HAUS4 SYNJ2 LMNB2 CDC42EP1 COQ10A LGALS3 FCHSD2 PIM3 SYNE3 RILP CPM VRK2 EVA1A SOCS2 GMPS BICC1 CHEK1 AMOTL2 SEMA3B CDIN1 TMEM18 PTGDS SNX15 CLEC14A RPL26 RPL35 ANP32B PLAU SSH3 FANCI HYLS1 FTH1 MAP6 PIEZO1 PGAP2 STAG1 NYAP1 ITGB3 PKN1 FN1 ERI1 BCAS4 MSRB3 NIPSNAP1 ZFYVE21 GPRC5A CDCA8 ALKBH7 ERBIN NIBAN2 RPL37A B4GALT2 ACAT1 DIAPH2 TAF15 SGK1 BMAL2 KRT8 AOX1 SOCS6 COMMD4 ACTB MYH9 YWHAH TMEM201 LASP1 COTL1 ODAD2 AIP METRN G3BP1 SRGN RAB27B MCRIP1 C12orf75 CCDC85A CDC50B C1R GREM2 APBB1IP CHRM2 NAP1L1 NFIX SNAPC1 GPX4 SOCS5 CRAT DMAC1 FIBIN RGS10 OXCT1 MPST TMSB15A ANXA10 RPS9 ERCC6L SPRY2 SNRPD2 KCNJ15 TRIOBP PKM EVI2B SLC39A3 CNTLN PXMP4 RAD54L ERCC2 LIMS2 FNBP1 SMURF2 HSPA1A PTP4A2 ECHDC1 CAVIN2 NTAN1 BAD DSCC1 NUF2 MAP3K5 COL6A3 SEC22C TOPBP1 SERPINB1 GSTM4 HIBADH CUL1 FAR2 CCDC71L NEIL3 C22orf15 CYP51A1 AK3 RPS27 STC2 S100A11 SSTR1 UGP2 CSNK1G2 EEF1B2 TSEN15 ZNF358 TRIM34 RPL10 UBA7 IL17RA SLC28A3 SERPINB2 SLC20A1 HMGB1 MACROH2A1 DCN KRT80 RAPGEF1 PKMYT1 MGAT4B FNDC10 MME UHRF1 FARP1 DCLK2 FOSL1 MXRA5 FHL1 ZNF287 IFT88 NCS1 EGR1 AURKA INF2 TIMM10 FXYD5 SLC6A6 C4orf36 SNAPIN BCAP29 RGS11 MTIF3 AMZ1 FCHSD1 PRXL2C RASSF8 APOLD1 RPL31 IL13RA2 AKR1C1 LARP6 LAMA3 MEAK7 GNE CPOX GNB1 PTGFR TMEM14A SAMD4A FANCG DCTPP1 LMCD1 HPCAL1 CFAP410 SERPINB7 TXNRD1 IFT56 SLC38A11 RIN1 KIF14 XRCC4 RPL23 RGMB STARD3NL RPL36 NPIPA5 CPED1 RGN HMGA1 TBC1D19 RPS18 CDK14 PACS2 PTGR1 KIF18A PSMC3IP TNFRSF12A RPL14 TIMELESS CLIP4 DSE METAP1 EXOG UTP20 DSTN ADD3 NCAPD2 TNS3 KCNK2 TRPC4 L1CAM SLIT2 SIMC1 PBK THAP10 RPL21 BLM MX2 ZNF804A ZWILCH UBE2T INCENP RPS23 HCFC1R1 PKN3 MTHFD1L SPHKAP RPL8 ULK2 TCEAL7 CAMK1 MYO1D DCLRE1C SH3KBP1 GHDC ALDH1A1 FGFR1 KIAA1143 RPL13A CD44 SEMA3A SEPTIN10 TMEM185B TPM2 RBL1 RNPEPL1 SPAG7 TMEM171 EPRS1 MBNL1 DAZAP2 CDKL2 ANKRD9 MET YBX1 METTL9 NTHL1 USP53 PRR11 PEAK1 FOXL1 RRM2 CYS1 KANK2 CDCA2 RBPMS KIAA0825 RECQL4 CRIP1 EEF1G SLFN11 NEURL1B LY96 VMA22 SDC4 WDR62 CRIM1 RPS12 OSBPL10 KIF20A RXRA STK17A TUBGCP4 ECHDC3 QTGAL CREB3L1 ANTXR1 AXL TTC39C ASPH SKI CPAP PRIMPOL HSPBP1 FAM167B PRKCA FXN HNRNPDL CASP1 MAPK11 AHNAK2 KIF20B ZNF354C EMP1 VPS4A CYTH3 POLD2 SLC75A1 ZMYND11 NPM1 RPS24 BATF2 LPAR4 PPP2R5C SLC12A6 VIT PLAUR ERGIC1 FADS2 TTF2 TUBA1A CASTOR2 PDE6D CHTF18 ARHGAP11A MAP3K3 TUBB6 RAD51D PLK4 RND3 MGAT1 GLO1 ZC3H7B BUB1B CENPN NEXN NF2 PLEKHA4 RNF41 ESM1 CEP55 CLIP3 RPS10 RNF26 AP2S1 PKIG CARD10 PRRX1 MACF1 DOCK10 TMEM147 NT5C3B RANBP1 PRIM1 LACTB2 INHBA RAB35 SPIN4 KRT19 TBC1D2 PIP5K1C RPL10A PTN CEP131 PSG1 COPS7A TRPV2 TMEM25 USP25 GABPB2 CNP KATNA1 SSU72 SH3RF1 RPS14 MFSD2B DHX37 ADCY9 CENPH SMG9 ASPM G6PD ERRFI1 RWDD4 GAS2L3 RRAS2 DAZAP1 TRAPPC5 HTR2B ASNS RPL12 CLIP2 CARMIL1 SYDE1 KRTAP2-3 CCN2 PINK1 TBC1D5 RRM1 AKR1C3 EIF5A2 FAM120A USP43 WNT5B PHF20 HSPB7 ANXA5 PTGER1 CPNE3 MKX LPCAT1 INSIG1 RHOA RPS4X PSIP1 DDX18 RHEB TXNDC12 TSPO SRI SACK1H SEPTIN8 SAE1 TICRR HROB THBS1 IFT74 RHNO1 PTGS2 CANT1 MELK PRRX2 NPRL3 CCDC74B HMGB2 CRYAB LRRC45 PRSS12 MSH6 SHCBP1 SPECC1L TNFSF12-TNFSF13 ARPIN B4GALT1 MYOF HYCC1 MYL9 NR0B1 DAGLA HDGFL3 PIMREG JOSD2 WDSUB1 EIF4EBP1 HIF1A PENK SLC43A3 TRIP13 NRP1 NSA2 TFDP1 ATP5PD PSG2 TEX36 FDFT1 STING1 MAMSTR TBC1D1 MACROD1 WIPI2 HSD3B7 RBMS2 RRBP1 GRWD1 NLRP10 ZEB1 DTL AGPAT2 RPL39L LOC112694756 TMEM121 PKP3 MAFF ANKRD27 NEDD1 ZNFX1 POLR2D TMEM200B ICMT ZNF469 THBS2 C18orf54 AJUBA POLA2 LOC728392 ATP13A3 SRM BOK LIPA CD59 HR MARCKS TUBB4B MYLK TCF19 NUDT2 BRD3OS ACKR3 MAP7D3 CKAP2L S100A6 KIFC1 STMN2 LBR ASB13 RPL32 SHISA5 TLN1 RAP1A DNPH1 DUT SUGCT VEGFC ATP23 LDAF1 SGO2 MT1M THSD4 KRTAP1-1 OLFML1 MGMT TMPO RAB13 IL1R1 RPS29 SETD7 MRPS15 SERPINE2 MBOAT2 PNMA8B PHGDH SGIP1 MAPK9 CDK1 FAM162B IRS1 CHD1L TCOF1 DRAM1 NUP37 KIFC3 ARHGEF39 NEK2 DEF8 CNTRL ECSIT PLK1 FOXF2 CDC42EP3 WDR5 MCU RPL11 EVI5L SLC7A5 BTBD6 JOSD1 MAP2K3 KRTAP1-5 VASN RNF169 MAF1 CENPF SLC39A1 FTL PARPBP DOCK5 PTPN21 ACAP2 TFE3 RPL18A RPS3 EPN1 AURKB GSTM3 VGLL3 BASP1 MACIR IGFBP6 COL8A2 ASF1B DDX10 MARCHF4 DGKQ C21orf58 ANO4 MCM4 RPS8 PIK3R2 SGO1 C4orf46 LRP3 MARF1 CENPM ETV2 SLC2A12 NUP107 TK1 GNG12 ZYG11B DRAP1 NAE1 ECI1 MKI67 CDK15 SPC25 PDGFC TAF1D C11orf52 SNX6 ARNT2 GET1 CLTB COLEC10 SPATA13 COMMD1 MT2A KIF24 PDP1 SGMS2 MRGBP TIMCC RALBP1 PLAT TUBB NHEJ1 PSRC1 RPL37 SEH1L ESD E2F1 NDE1 FAP BUB1 RASL11A TRIP10 PLEC ZDHHC13 MAD2L2 GSTM5 CLIC3 PRRT3 HMGN4 CEP57 PTPN14 PPP1R15A SLC25A3 STEAP1B VAMP5 ARL2 FAM216A KLF6 BCL7C EXD2 BTBD2 PRC1 DIAPH3 HEATR5A REP15 ZCCHC9 CHN1 FGFRL1 EIF2AK2 PRPS2 RUNX1 UNC93B1 ACD IQGAP1 PODNL1 FOXM1 PSG5 SACK1D PAK2 PDLIM2 CAVIN1 NEK7 CWF19L2 DKC1 IFIT1 FABP4 SLC7A11 CCNB1 POLE SMIM29 MAP4K2 PBDC1 FOXC2 TEK CGAS EPS8 COL12A1 NQO1 TRAIP HOXC4 IFITM2 SUCLG2 SLC7A1 RFC5 EFEMP2 SESTD1 MPHOSPH6 TXN CYBA DOCK7 STAT1 OAZ1 ARHGDIA ITGA2 TWIST2 MCM5 KYAT3 URGCP SREBF2 AHNAK RAB36 PELI3 KIAA0930 EHD3 NDFIP2 MAK16 RPL39 NTN4 MRPL4 TICAM1 DEK GGH TPRKB KIF1C IFIT3 CCN3 TONSL IGFBP3 TCEAL8 CCDC74A RAD1 NAALADL1 SERPINB6 DHCR7 RFC3 CRTAP CLDN11 CIB1 KLHL5 ADM ZBTB47 SDHA LMNA NSD2 EEF1AKMT1 MAD2L1 HVCN1 RPL6 HAND2 BMERB1 CHST14 CCNE2 SLC8A1 ESCO2 MYEOV DPF1 PAK4 ZDHHC4 PTTG1 GNG10 BAG3 DEPDC1 MND1 SERPINE1 GCFC2 TPT1 SLC10A6 C1orf54 S1PR2 KRT34 PTTG1IP PEA15 IRS2 RANGRF GTF2H5 HDLBP RNASEH2B TOP1MT EIF3M LOX PAQR4 CSE1L MASTL TMEM106C OAT CAMKK2 LATS2 RRAS PPDPF PCLAF LDHA RTL3 SLC25A1 GAS6 DCBLD1 UTP23 STYX RPS6 SAAL1 KIF22 NPTX1 AUNIP RGCC SNX7 STX2 TM4SF1 NAA50 NLE1 CDC20 VOPP1 EGFR GRK2 SASS6 RPS17 TOP2A RPL17 NDC1 SNAPC2 SLC19A1 HP1BP3 HMMR TGFBR3 APOBEC3C CHAF1A FGF1 TUBA1B DDAH1 TPX2 SPC24 SH3BP4 EMP3 POLE2 EHBP1 SULF1 TNFRSF11B HNRNPA1 BRD9 NUDT3 TWSG1 C5orf34 CRYBG1 MAPT CETN2 NDST1 LRR1 PDCD1LG2 TMEM160 CFD HIKESHI MDFIC MTFR2 LRRC8A KIF18B NLRP1 CFAP97 DPYD HMGCR SCN8A CCN1 TMEM218 NCAPG PFDN4 FAM171A1 GPNMB NACA FBLN5 IL15 FZD7 TMEM39B DGUOK ZNF430 POLE4 EXT1 PROSER2 UBE2Z IKBKG CENPI UBE2C ACO1 RALGPS2 ICAM3 ADAMTS1 DLGAP5 CCN5 HLA-DPB1 PLS3 ARHGEF10 GSTO1 CDCA4 GTPBP6 RPS7 KATNAL1 THOC6 YAP1 PHF11 CD177 POGLUT3 AFMID DCTD CFL2 FNDC4 PTPN13 SH2D4A KPNA2 LPXN PRXL2B RIPK2 EHD1 MCM3 AK5 BRCA2 PMF1 RABGEF1 DNMT1 YEATS4 PNPLA2 DYNC2I2 TEDC1 CS SLC39A14 CYP2S1 S100A4 BMPER SLC38A2 DENND1A FRMD6 LRFN3 GLRX2 KCTD17 IPO7 PAQR5 CLSPN EIF3I POC1A FANCA RALB ETHE1 KCNS1 ZDHHC8 KCNS3 KRT7 ZFP36 TPM4 DYNLT3 RPL4 VPS26A RPL13 ZNF511 ERI3 SMC4 ODF2L GNA11 CDT1 BEND6 COX7A1 CARD16 TAF9B RPL22L1 PRSS3 CCDC107 EVA1B FANCM TMSB4X TNC SEMA3D MYH10 SNX12 CEP20 TAX1BP3 ACAT2 S1PR3 B3GALT4 SRD5A2 RIPOR2 CENPE WDR76 PDCD5 FSD1 SHKBP1 ARMCX1 POLR1G RGS19 PHETA2 MT1E EIF2S2 BDNF GADD45B MALL CCDC102A SKA1 CASKIN2 FBXO5 CENPA SLC25A10 PTMA SCAMP4 TGOLN2 GBE1 SAPCD2 GJC1 ADIRF MPRIP DCAF4 CSF1 ARMC9 RXFP1 CYB5A GM2A LRRC8D SMC2 SPAG5 GNA12 ELF1 CEMIP RPSA MMP12 RPLP1 FOXQ1 RPL36A FADS1 AIDA GPRIN1 HAUS8 CHAF1B MRE11 ALDH3B1 ADAMTS6 FBXO45 SKA2 PARVA NDC80 SSB RASA3 PAICS SDC3 CCDC92 H2AX PSG8 MRPL19 ANKRD28 IFI35 DHFR ACOT7 RPL23A HMGA2 TMCO4 SNX9 KIF2C SERPING1 RAD21 ATAD5 MEX3D GLRB AIMP2 ADGRL4 GPX8 FHL2 COPRS ANAPC11 PARP4 NNT B4GAT1 ARL6IP1 LAMA2 FBXO25 EEIG2 ZFP69 MRPL11 OSMR MAPKAPK2 LDLR SPOCD1 DHCR24 CD151 KIF4A WBP2 FAM111A SLC4A8 JCAD LTAP1 SWAP70 DKK1 TEAD1 CENPQ ZNF695 BRI3BP NLN PRKAR2B FEZ2 ANLN TRAF3 HMGN2 RPS20 APCDD1L CLEC2B TRIM68 RAD51 RPL29 LYPD3 PHF19 S1PR1 IDI1 NNMT PRR16 HNRNPD IARS2 FBL SUV39H2 TRAM2 TMEM109 NCAPH PDE5A SLC25A6 SEMA3C SMCHD1 IMPDH2 SMAGP IDH1 RNASEH2A MRPS24 GYG2 CMKLR2 FIRRM SLBP AHR PLCXD1 ZCRB1 PDE4A RPS6KA4 C5 SUMO3 STK17B NFKB1 LRFN4 GINS1 DDIAS NUSAP1 IFIT2 NR2F2 HHEX DLST FMN2 SLC17A9 ACOT1 PSG6 KDELR3 ITPRIPL1 HMGXB4 CAV1 METTL5 TRIP6 SLC36A4 TAGLN UAP1 WBP4 MMP24 SAMD9L CAVIN3 ARPC1B PDZD11 RPL28 UBALD2 HEBP1 HDGF TEDC2 PABPC4 ARHGAP23 VASP CD46 CDC6 PIM1 PMP22 ATAD2 CSGALNACT2 ORC1 WASHC3 RPS15 CDCA3 OSR2 KDSR CTNNAL1 SLC2A4RG ARHGAP29 SLC12A8 KLF5 CDCA5 IQGAP3 SP100 TMEM200A NPHP4 CKS1B FOXF1 MASP1 EIF1 TMEM47 MYO1C NMI NTNG1 TAGLN2 IFITM3 HASPIN LCNL1 DNAAF5 RPS3A TSPAN4 GTSE1 NICOL1 STEAP1 PEAR1 RPL41 PLIN3 MLST8 CBR3 PLP2 MAGEE1 ALDH7A1 TSR3 DNMBP RGS17 UBE2S RCC1 CCNB2 CLMB ZNF486 JDP2 FAM111B CHRAC1 PCGF2 MAST2 WNT5A CTDSP2 NUDCD3 CKS2 MGST1 WTIP SQOR RSPH9 GREM1 MRGPRF COL8A1 ODF2 ASB1 SOD1 STX8 ETS1 SLC25A5 FOLR3 CLMP NUPR1 KITLG SLC44A2 DYNC2H1 TMSB10 PPFIBP1 STEAP2 AGPAT3 RAB11FIP3 AVEN NFS1 SYT11 MSH2 TTLL1 LGALS1 MYL12B ARHGAP11B AGO1 TKT ACOT9 DMKN NHERF2 ELFN2 TBC1D14 ABL2 CYBRD1 HCN3 MALT1 C1orf159 BTBD10 RUSC2 FCRLA POLD1 DLL4 FAM114A1 NMT2 HK2 RPS25 RACK1 PTBP1 SPEF2 ATP8B1 CAPN2 WEE1 SORBS3 ANXA2 GBP3 KCNAB2 ISOC2 MAFK RASAL2 CAPNS1 PGAP4 IPO5 KIF23 CHEK2 CUL4A MOB3A GRAMD2B PPP1R13L CITED2 RCN3 THRA KRABD1 ACKR4 SLC9D1 NAT1 BEND7 SLAIN2 MED19 EEF1A1 ASB5 ANXA1 UACA SNAI2 TROAP CDC25A CEP170B FANCB IFT25 FST BORA EIF3F EREG MZT2A SLFN12 LY6K VIM EHD2 SQSTM1 ARL6IP6 CNN2 HOXA13 STOM GSTM1 ERG28 ATP9A C8orf58 SLC25A43 NUDT11 CNIH4 THAP8 PRSS23 NABP2 APOBEC3B VPS37B GLYATL2 PTGS1 CDK5RAP2 CDK2 CCNA2 KIF3C BST1 SCARA3 IRAK1 WNT2 AKAP12 MFHAS1 DIMT1 UGDH ABHD17C ACACA TMEM62 SOCS3 ZNF217 MSMO1 XYLB CDCA7L VCF2 CCDC34 ZFP36L1 ELOVL5 DTYMK CKLF ROCK2 NT5C2 RAB34 SH3D19 MARVELD1 EDN1 EIF4EBP3 EXOC1 ECT2 RPL7 TNFSF12 TPBG TNIP2 GTF3A MMP3 NT5E
Column: 42003_2023_4627_MOESM4_ESM.xlsx-DIFF_RNA-seq-LOST-symbol
Caption: performed RNA-sequencing of 5TF cell spheroids and parental fibroblasts. A total of 2806 genes (**1**)  Supplementary Data 1

Genes (23): OLFML1 YAP1 PLEC MYL9 MYLK HK2 AK3 MGST1 VEGFC FGF1 OAT SORBS3 LDHA SMAD3 ACOT7 LY6K SLC38A11 ZFP36L1 RND3 SLC25A23 TPM2 ARHGAP29 GAS6
Column: 42003_2023_4627_MOESM5_ESM.xlsx-Fig_5g-Unnamed_0
Caption: RNA sequencing data are deposited in the Gene Expression Omnibus database under accession code GSE**2**  Supplementary Data 2

Paper: PMC10039074 (part 2 of 2)
